Source: Rummagene, which extracts columns of genes from supplementary tables. Genes are given as human symbols even where the study used another organism, and not in the table's order.

Genes (15): AKT1, BCL2, CASP3, CXCL8, EGFR, HIF1A, IL10, IL1B, IL6, JUN, MMP9, SRC, STAT3, TNF, TP53
Column: fmed-12-1581623.nxml-Table_4-Name

Paper: PMC12185468
